Paper: PMC7695732
Source: Rummagene, which extracts columns of genes from supplementary tables. Genes are given as human symbols even where the study used another organism, and not in the table's order.

Column: 42003_2020_1434_MOESM5_ESM.xlsx-Transient-Unnamed_4
Caption: by the COSMIC database (https://cancer.sanger.ac.uk/cosmic; FGFR3, MLL3, BRIP1 and MSH6) were included (Supplementary Data **2**)  Supplementary Data 2
Genes (11): ADGRV1 AGTPBP1 CEP250 MCM8 PIGO POMGNT2 PURG SLC9A3 TENM1 TPO VSIR

Column: 42003_2020_1434_MOESM5_ESM.xlsx-Stable-Unnamed_4
Caption: by the COSMIC database (https://cancer.sanger.ac.uk/cosmic; FGFR3, MLL3, BRIP1 and MSH6) were included (Supplementary Data **2**)  Supplementary Data 2
Genes (70): ADAMTS16 ARHGEF25 BRIP1 CANX CDC14A CEMIP CFAP46 CNTNAP5 CPD CPLX4 CSPG5 CTNND2 CTTNBP2 CYP24A1 DENND4A DIAPH3 DMRT3 DNAH7 EIF2B3 EVX1 FAM47C FGFR3 FKBP7 GRM3 HHLA2 HM13 INPP4B IP6K2 KCNA6 KCNH5 KDM4C KMT2C LYPD3 MARCHF7 MATN3 MEIS2 MSH6 MUC4 MYBPC1 MYO10 NAALAD2 PAXBP1 PCDHB2 PLEKHB1 PSEN2 PSG11 PSPC1 RBMS2 RBMXL3 REV3L RNASE13 RNF180 RNF44 SLC10A1 SLC44A1 SLIRP STRN4 STX5 TCF20 TECTA TENM1 THBD TLR9 TPO TTC22 UBASH3B ZBTB20 ZC3H12A ZNF566 ZNF599

Column: 42003_2020_1434_MOESM7_ESM.xlsx-DNA_binding_and_or_Chromatin-Unnamed_7
Caption: by using biological information regarding chromatin and/or DNA binding as Gene Ontology (GO) terms35 (**Supplementary Data 4**)  Supplementary Data 4
Genes (131): AATF ADAR ADNP ANP32E APEX1 BACC1 BAZ1B BAZ2A BCLAF1 CALR CAPN2 CARHSP1 CBX3 CBX5 CCAR2 CDC5L CDCA5 CDKN2A CHD2 CHD4 CSNK2A1 CTNNB1 CTR9 DDB1 DEK DHX9 EEF1D ENO1 FEN1 FUS G3BP1 GTF2E1 H1-0 H1-5 H2AC18 H2BC12 HAT1 HDAC1 HDGF HDGFL2 HINT1 HMGB1 HMGB2 HNRNPA1 HNRNPA2B1 HNRNPC HNRNPDL HNRNPK HNRNPL HNRNPU HSPD1 HUWE1 ILF2 ILF3 IMPDH1 IMPDH2 INCENP KDM1A KHDRBS1 KHSRP LONP1 MACROH2A1 MACROH2A2 MAPK1 MCM3 MCM4 MCM6 MMP14 MTA1 MTA2 MYBBP1A NASP NUCLEOLIN NUP153 PA2G4 PARP1 PAXBP1 PCBP2 PCNA PEG10 PHB1 PML PNN POGZ POLR2A POLR2B POLR2C POLR2G POLR2J PRDX5 PRKDC PSIP1 PSPC1 PUM3 PURA RAD21 RCC1 RPA2 RPL6 RPS27 RPS3 RSF1 RUVBL1 RUVBL2 SAFB SET SFPQ SMARCA5 SON SRRM1 SRRT SSBP1 SSRP1 STAT1 SUB1 TCEA1 TCP1 TFAM TMPO TOP1 TOP2A TRIM28 TRIM29 UBTF XRCC5 XRCC6 XRN2 YBX1 YLPM1 ZNF512 ZRANB2
